Gene lists read by software from the paper's tables and supplementary files (Rummagene). Names were converted to human gene symbols, whatever the organism studied; row order is not kept.

Genes (12): ATP5PF, C12orf57, C2, C4A, C6, ENPP3, F10, F2, NDUFA2, PLEKHM1, SEMA4D, TWF1
Column: peerj-12-18374-s002.xlsx-Sheet3-A1

Paper: PMC11529595
